Paper: PMC6962317
Gene lists read by software from the paper's tables and supplementary files (Rummagene). Names were converted to human gene symbols, whatever the organism studied; row order is not kept.

Column: 41467_2019_14050_MOESM6_ESM.xlsx-Sheet1-Unnamed_4
Caption: enrichment single-cell RNA-seq from geographically distant regions in 2 HCC patients. Overall, we profiled 21,1**4**  Supplementary Data 4
Genes (419): ANGPT2, TPM1, LY96, COL5A2, UBE2J1, APOLD1, STC1, ZFAND5, YWHAE, GSTP1, LMAN1, TAGLN, VAMP5, DAD1, JUNB, ADGRL4, PLPP5, HYAL2, IGFBP2, PDGFRB, CD81, RGCC, PSAP, ID2, BTG1, TINAGL1, FKBP11, HLA-DQB1, ERP29, RAMP2, LAMTOR4, HLA-DPB1, INSR, PODXL, ID3, SLC40A1, LGALS3, DNAJB1, TIMP3, LAPTM5, RAC1, BCAM, SRSF11, LGMN, ADIRF, SELENOM, HIGD1B, SEC61G, LDHB, IFI27, VIM, CTNNB1, APP, PIM2, SERPINH1, DDX17, LDB2, RAP1B, FXYD6, ATP5MC2, CRELD2, STOM, MEF2C, COXFA4L2, CCNL1, HSPB1, F12, THY1, RPS4X, BST2, DAB2, LAPTM4A, NRP1, CAVIN1, BRK1, KTN1, MS4A6A, ARPC5L, HES4, S100A4, TAPBPL, TNFRSF17, CALD1, ESM1, S100A16, HSPA1B, PTPRCAP, HNRNPA1, ITGA1, C1QB, TYROBP, NFKBIA, CCL3, IL6ST, GJA1, CD34, IGFBP4, JAK1, IGLL5, CALCRL, CD9, COL4A2, RNASET2, HTRA1, DYNC1I2, TMSB4X, SLC25A6, CALM2, LITAF, GSN, CD79A, PLVAP, RHOC, YWHAZ, RNASE1, GNAI2, PLPP3, CTSL, RBP7, OST4, IFITM2, AIF1, LGALS1, MGP, SPTBN1, UBC, FKBP1A, TMEM204, CDC37, SNRPG, PPP1R14A, A2M, CTSB, IL2RG, CD36, DERL3, ANXA2, NPC2, ZFP36, OAZ2, DDX5, ASAH1, BEX3, COL1A2, ERH, NKG7, CLDN5, GYPC, NUCB2, IGFBP7, CCL14, TRA2B, JCHAIN, NAP1L1, ISG20, SLAMF7, BRI3, SPARCL1, FABP5, HSP90B1, THBS4, CD68, UACA, TGFBR2, ARPC5, COL4A1, CAPZA2, SEC14L1, HSPA6, SLC2A3, HCST, VWA1, PLP2, GASK1B, NOTCH3, ARHGDIB, CALM1, ARPC2, CYBA, ERGIC3, TPP1, CCND1, ARPC3, EGFL7, BCAP31, YBX3, MAP1B, HLA-DPA1, RPL36AL, AP2S1, NHERF2, NOP10, DUSP6, MYDGF, IVNS1ABP, MT2A, TCEAL9, CPE, S100A6, KDELR2, HERPUD1, APLP2, ANXA1, CCL5, SPATS2L, MS4A7, COL3A1, COMMD3, COL6A2, CEBPB, MSN, ANKRD28, SARAF, RPL36A, RGS5, DDOST, ARRDC3, RHOB, HSPH1, EDNRB, TMEM258, FCGRT, HGD, SAT1, MYH9, SCFD1, YWHAH, ATF3, VWF, DYNLT1, CCDC85B, RABAC1, RPS5, CD74, VAMP8, RAMP3, NUDT22, ISG15, NID1, ITM2C, HLA-DMA, MARCKS, TAGLN2, TM4SF1, DSTN, FOSB, HLA-E, SDF2L1, TMEM50A, TPM3, HSP90AA1, SDCBP, GMFG, VOPP1, TFPI, CDH5, LRRFIP1, HSPG2, CYB5R3, GNG11, ADGRF5, SELENOP, DNASE1L3, TPM2, CD27, HES1, CAV1, MANF, RHOA, EMCN, GORASP2, ANXA5, ARHGAP29, SUMO2, CD52, MZT2B, DNAJB6, SELENOT, SEC61B, SERPINB6, TCF4, XBP1, EID1, MYL9, TIMP1, S100A11, NR2F2, PNRC1, CREG1, FILIP1L, GJA4, CTSZ, IER2, CD59, KDR, CD93, CTSC, EPAS1, HLA-DRB1, PRDX4, TSC22D1, ARPC1B, MYLK, CTSS, NAA38, GRN, EIF4G2, LIPA, CLIC1, RPL18A, NPDC1, ACTB, TECR, SPCS3, ARF4, RPL17, TPD52, ERLEC1, HLA-DQA1, FABP4, DDIT4, LPP, COX7A1, CNN3, YBX1, HSPA1A, LHFPL6, POMP, SELENOW, CCNI, MAFB, TPM4, ARGLU1, SH3BGRL, H3-3B, IL32, COL18A1, TCEAL4, BGN, FN1, SRGN, RGS2, ATP6V1G1, SPRY1, PPP1R15A, CLEC14A, NOTCH4, SSR4, FUS, CTSH, FLT1, MT-ATP8, CDC42, FOS, SOD2, COL6A3, PLPP1, C11orf96, PLAC9, COX4I2, ENG, DUSP1, TM4SF18, TPT1, GNLY, GNAS, CSNK1A1, PLK2, CRIP2, YWHAB, SMCHD1, KLF6, ACTA2, CD99, BTG2, AP2M1, H4C3, SEC11C, ESAM, COPS9, MYL12A, ICAM2, IER3, RPL5, ECSCR, EFNB2, HLA-DRA, CST3, RAB11A, TUBA1A, DNAJA1, EMP1, SEC62, UBB, FCER1G, SH3BGRL3, MARCKSL1, PFN1, FKBP2, CD38, HSPA8, SON, GIMAP7, MZB1, SELENOK, CFL1, COL6A1, C1QC, C1QA, SELENOS, RPL26, MFGE8, SPARC, ITGB1, PSME2, CRIP1, CA2, HLA-DRB5, GNB2

Column: 41467_2019_14050_MOESM7_ESM.xlsx-Sheet1-Unnamed_2
Caption: out regional biases (e.g., cell yield, number of unique molecular identifiers, Supplementary Data File **5**)  Supplementary Data 5
Genes (678): ZNF282, NR1I2, RBAK, POLR3A, BCL6, FOXP3, MSI1, SMPX, SF1, MECOM, RELA, ZNF208, FOXK1, ELF1, SP1, HP1BP3, TFAP2C, FLI1, ETV4, ETS1, E2F1, TFF3, E4F1, HEY1, ZEB1, MEIS3, HEYL, ZNF160, GTF2IRD1, THRB, ZNF624, FOXC1, ZNF195, FOXP2, ZNF599, HIF1A, STAT1, ETV1, IKZF2, RFX1, ZNF532, KLF16, ZNF227, HNF1A, TP73, MLX, SIX2, ZNF700, YY1, MXI1, FOSL1, ZNF85, ZNF502, ZNF529, HMGB2, MAX, MYCN, ZNF555, SSRP1, SALL1, ZNF527, ZNF354C, GSC, ZXDB, FOXM1, ZNF615, FOS, STAT3, TFAP2E, E2F8, TRPS1, REST, ZNF691, ZNF578, HESX1, ONECUT1, JUN, ZNF99, MEF2C, TFDP1, BDP1, ZNF883, MXD4, NR1H3, KLF3, USF1, PCK2, SRF, NRL, LHX9, REL, NONO, DEAF1, ZNF558, ZNF189, HES6, TCF12, NPAS2, PTCD1, JUNB, HOXB6, GATA4, NFYC, TGIF1, RUNX2, UBP1, MAFA, MEIS1, GRHL1, RARG, PRKAA2, RREB1, CEBPZ, PRDM16, TBX3, NR3C1, HTATIP2, GTF3C2, ZNF676, ZNF549, NKX2-3, TP53, IRF7, ZNF76, ZNF611, RFX5, ZNF823, MKX, ZNF430, HOXB4, ZNF329, NFKB2, ZNF454, DNMT3A, ZNF517, ELF3, BAD, NCOR1, IRF2, ZFP2, GLIS1, ZNF580, ZNF579, IRF1, ZNF79, ZIC2, SP4, GLI3, MECP2, NFATC3, TEAD4, SOX11, ZNF100, PAX5, ZBTB11, ZNF326, PBX2, UBE2K, NFE2L3, ZNF93, ZNF25, ZFY, ZNF391, ZBTB40, TCF21, ZFP3, BHLHE22, BCL11A, UBXN1, HOXB2, NRF1, ZXDC, EGR1, NHLH1, TAGLN2, ZNF639, POU5F1B, ZNF814, YY2, SPIB, HLTF, ZBTB7B, ZNF524, ETV7, E2F4, ZNF689, RUNX1, MAFF, ZNF43, CHURC1, GMEB1, KLF6, ZNF727, IRX2, ZFP90, HMGB1, HOXC9, ZNF836, GTF2B, STAT6, HEY2, HOXA4, EHF, GATA6, TFCP2L1, HOXD8, NFATC4, ATF6, ZNF484, ZNF57, ARID3B, ZNF135, NFYA, KLF5, ZIC4, HSF4, ZBTB33, ING4, CREB3, SPDEF, EBF4, PKNOX2, RFX8, ZNF684, ETV2, SOX4, ZNF384, HES7, SP5, ONECUT2, VDR, TFAP2A, ERG, RFXAP, MGA, ELK3, NR1I3, ZNF345, ZNF2, HNF4G, ZNF681, CUX1, CTCF, HES1, THAP1, FOXO4, SPI1, NR6A1, ASCL2, ZNF548, ZNF619, ZNF514, KLF7, MAZ, CREB3L1, ARNT2, SIX5, ZNF648, SNAI1, POU5F1, FOXJ2, RUNX3, ZNF410, ATF6B, HNF1B, ZNF81, SPIC, GATA2, ATF1, OSR1, SMAD1, UQCRB, TEAD1, ZNF263, BRCA1, ZNF490, ZNF202, KLF8, TOB2, TCF4, ZBTB41, KLF15, MBD1, CXXC1, RXRB, SMAD5, ZSCAN12, ELF5, SOX12, SP3, ZNF300, HOXB5, USF2, GLI1, ZNF584, ZNF296, XBP1, ZNF254, ZHX3, TBP, LEF1, MAF, IRX3, SIX4, AHR, NFIC, TGIF2, HSF1, NR1D2, GLIS3, DLX2, ZNF581, CREB5, BNC1, HOXD3, ELF2, CEBPD, RB1, SREBF2, BMAL2, ARG2, NPDC1, IRF6, ZNF837, NEUROD1, RAD21, ZNF714, BCL3, ZNF564, POU2F1, ETV5, SNAI2, ZNF471, TFEB, NFE2L2, PRDX5, ZNF708, ZNF143, ELF4, ZNF573, TBX15, TCF7L1, HLF, ZFP37, ZNF630, ARNT, ZNF594, ZNF486, IRF4, ZNF343, ZNF366, HMGA1, LHX2, ZNF417, HSF2, BNC2, TBPL1, STAT2, HES2, SMC3, HMGA2, POLR2A, MYC, ZNF467, TEF, RARA, E2F3, SP2, ZNF844, POU3F1, RELB, PBX3, TRIB1, SOX15, POU2F2, PITX1, SOX18, DBP, FOSL2, PTPMT1, ZNF324B, ZNF350, BHLHE40, ZNF682, KLF10, MEIS2, STAT5A, ZNF37A, PPARA, NFIL3, EBF3, MYLK, ZNF827, ZNF148, TMEM33, MSC, ERF, ZBTB1, SETDB1, SSBP3, ZNF41, ZXDA, GABPB1, ZNF396, NR2C1, ZNF224, E2F7, ZNF629, IRX5, GLIS2, TCF7L2, NEUROD2, ZNF566, GATA3, SOX6, SNAI3, POU2F3, HIVEP2, SMARCA1, TBX18, FOXA2, PAX8, CTNNB1, POU6F1, HDAC1, HOXA7, PPARGC1A, PHF21A, ZNF90, RFX7, BACH2, MAFK, AFF4, HDX, SOX9, HOXB7, SOX2, YBX1, ZNF683, FOXJ3, KLF11, MYBL1, PKNOX1, RORB, FOXJ1, RXRA, IRF9, TBX2, CEBPG, KDM2A, MESP1, ZNF397, ZNF431, ZNF513, ATF7, DMRTA1, MLXIPL, FOXH1, TFAP4, GABPA, CEBPE, ZNF117, ARID5B, OVOL2, IKZF1, ZSCAN21, EGR3, RBPJ, NR2C2, ATF2, ZNF432, ZNF423, E2F6, E2F5, TWIST1, PBX1, POLE4, METTL14, SIRT6, ZNF248, ELK1, ZNF768, MSX1, KDM5D, CEBPA, NR5A2, ZNF141, RFX3, TBX1, EGR2, CREB3L2, KLF13, MTHFD1, ZNF766, PPARD, FOXN2, ARID3A, HOXA13, STAT5B, CREM, HDAC2, ZNF182, MAFB, BHLHA15, SMARCC2, HOXA3, GTF3A, ZNF641, JUND, TAF1, CRX, PRDM1, CLOCK, IRF3, TFE3, TAL1, BATF, TCF3, HAND2, ZFX, BMAL1, ZFP14, OSR2, PRDM15, TFCP2, DNMT1, KLF2, ZNF17, ZNF782, SOX13, FOXC2, HINFP, KLF12, ZNF879, ZNF713, MYPOP, HOXA9, NR1H2, NXPH3, ZNF646, ZNF304, PURA, STAT4, NFIA, SMAD3, ZNF48, ZNF319, SPAG7, ZNF132, NANOG, ZNF793, FOXO1, FOXP1, FOXP4, ZBED1, HIC1, SOX7, ESR1, HMBOX1, BHLHE41, DDIT3, ZBTB49, HES5, CEBPB, ESRRA, SALL4, ZNF841, ZBTB34, SOX17, RAB18, ZBTB6, PRDM10, EOMES, AR, MAFG, ZNF362, POLE3, ZNF121, RFX2, PPARG, FOXO3, FOSB, FOXA1, OLIG1, RARB, ATF3, CENPB, ETV6, TBX21, TEAD3, TFAM, PRRX1, RORC, KLF1, TBX19, JDP2, ZBTB24, ZNF250, ZNF33B, ZNF69, NFKB1, BATF3, SHOX2, ZNF235, BCL6B, KLF9, TFDP2, NCALD, ZSCAN29, NR4A1, ZNF333, BRF1, NKX3-1, ZBTB7A, TEAD2, DIS3, ZNF211, CREBL2, FOXK2, SREBF1, TCF7, ELK4, GMEB2, BACH1, CHD2, IRF8, E2F2, EGR4, HIVEP3, OLIG2, MYB, NR1D1, EP300, MYBL2, HOXA5, RXRG, GZF1, NR2F6, CUX2, HNF4A, ZNF75A, KLF4, HOXA10, MLXIP, MZF1, FOXD2, SIX1, NR2F1, FHL2, ATF4, ZNF236, NFATC1, ZNF772, EBF1, ZNF846, NFATC2, ETS2, MEF2A, OVOL1, IRF5, CREB1, NFIB, NR1H4, SOX5, NR2F2, NFYB, PLAGL1, MITF, ZNF605, DDX43, BCLAF1, ZNF418, HOXD4, HOXD9, NFIX, ZNF74, ZNF658, ZNF792

Column: 41467_2019_14050_MOESM4_ESM.xlsx-Sheet1-Unnamed_1; 41467_2019_14050_MOESM4_ESM.xlsx-Sheet1-Unnamed_2
Caption: stably expressed across all regions except for P05 (Supplementary Fig. 4, Supplementary Data File **2**)  Supplementary Data 2
Genes (332): FOS, F12, LEAP2, PIGQ, FASTK, SLC12A7, PRG4, NCOA4, NPLOC4, CTR9, ABCA9, ZNF326, GATB, CDH2, COL4A2, GATD1, TARBP1, STBD1, ELFN1, SWAP70, UGT2B15, OGG1, SON, PHYKPL, MCOLN1, TRIM26, CARD10, DENND5B, SMARCC2, MICAL2, FTCD, PPP2CA, GPR180, ATF5, TSR1, DNASE2, TIPE1, COMMD8, INTS1, ABCB11, NECAB3, LRRC40, MCL1, PPP2R5D, MAGI1, ZFYVE16, MRPS22, CPNE8, ABCA6, RAPGEF1, CDHR5, ANKHD1-EIF4EBP3, MUC20, BTBD7, CCDC71L, HSPG2, ASS1, FASN, MAOB, FASTKD5, FCGR3A, DENND1C, SAR1B, KDM4C, DDX11, MTTP, FLNB, CRISP3, KLC4, CYP4F2, PIK3CB, INTS4, PPP1R10, CTNND1, EPHX1, SUPT16H, DDX50, SHC1, INSIG1, OSBPL2, WASF2, YLPM1, EXOC3, CYP3A7-CYP3A51P, JMJD7-PLA2G4B, RUVBL2, TTC7B, NSUN5, CHTF8, ABTB1, NEDD4L, RAD54L2, CNOT9, IFI16, IFNLR1, METTL2B, CUX1, GSTA2, SACK1H, ALKBH2, UBA3, ACADVL, ADARB1, GOLGA4, TYK2, BHMT, ATG101, AKAP13, SPAG9, DDI2, EPS8L2, CALM2, UGT2B10, A1BG, FOSL2, MMUT, SPPL2A, ALPK1, ATL3, ACSS3, TRAF2, PI4KA, EPN1, CISD3, SMARCAL1, UBXN11, RNF181, MAN2B1, CWC25, NID1, MRNIP, NBPF1, LCMT2, POLE4, SUZ12, MAN1A2, SRSF2, ERRFI1, IQSEC1, ARHGEF40, WDR48, EHHADH, WARS2, CPEB4, PAXX, MICA, MINK1, MUC3A, NCDN, DYRK1B, ORM1, ACSL1, SERINC5, CNIH1, CAPS, SLC4A4, SYNE4, MSTO1, PPIP5K2, C8orf82, TMEM150B, PLCG2, CCT8, POGZ, KMT2C, ITPR1, ZNF189, ZNF608, L3MBTL2, ADH4, EIF3A, MYH9, FKBP11, MUC6, UBR2, ACTG1, FAM185A, ERCC2, RUSC1, PSENEN, ALDH4A1, COQ3, HERC1, FAM120B, PTPN4, SEC24B, PCBP1, DST, ARL6IP1, PARD3, NCOR2, BPHL, IFT43, SP3, SLC4A2, NPW, RNF40, BAIAP2L1, GTF3C3, METTL14, ZNF587, PTPRF, SH3PXD2A, ISOC1, CYP4A22, RHBDF1, GBP7, SERINC1, PLEC, AQP11, NEDD4, TST, PHKG2, SUN1, PVRIG, MYO1B, PANK1, NAP1L4, GNAI3, AGAP4, TM7SF2, CYB5R3, ZCCHC10, GTPBP4, HMG20B, FMNL1, TIMCC, GBP3, ADH1A, ITGB1, TTC8, DNPEP, ELF3, FUCA2, AHCYL1, DALRD3, BRMS1L, ERMAP, BMS1, NDUFB4, ENO1, KARS1, CTDNEP1, SAA2, PARG, A2M, SLC25A4, CCNI, NR3C1, PLCH2, AR, ALB, TP53, ABCA5, COX7A2L, SURF6, TRAPPC11, LGALS8, CYP2A6, C2orf42, SEC16B, PPME1, NCSTN, WDR6, DENND2B, NRBF2, FAT4, BTG1, IFT122, AURKAIP1, GOLGA3, PPP1R12A, GAA, PSAP, EIF2B2, IRS1, SERPINA1, ESRRA, MAPKAP1, DYNC1H1, APOB, FOXN3, AKT1, NEURL4, ZNF814, POLD1, MRPL1, TRAPPC12, CTNNB1, FYCO1, WDR47, RRBP1, CDHR2, POM121, NPC1, NPIPB4, STK40, TMED5, FASTKD4, TAPBP, TYW1, ACTN1, EHBP1L1, NPIPB5, ZNF622, C1GALT1, TBC1D8, TUBGCP6, MRPL37, GIGYF2, NFE2L2, COL18A1, ADAR, TLK2, ACSM5, FBXL6, NPIPA2, SORD, EPAS1, ACBD3, PROZ, MTOR, VWA8, KYNU, CPD, FRG1, RETSAT, TUBA1A, TICAM1, CCT5, PIGS, ERG28

Column: 41467_2019_14050_MOESM3_ESM.xlsx-Sheet1-Unnamed_5
Caption: tumors. Despite these predictions being suboptimal compared to directly identifying presented epitopes via mass spectroscopy**1**  Supplementary Data 1
Genes (1544): BTBD7, GATD1, CLINT1, BTNL9, MED28, MYCL, TLK2, ZNF529, PFKFB1, SEC16B, PSMB4, XYLB, SLC39A14, ETFB, BRI3, WDR48, SERPINC1, TTC39C, ZNF467, MUC6, ILRUN, TBC1D22A, GSK3B, RSL1D1, USO1, GRHPR, CD82, WEE1, CYB5D2, KLHDC10, PPP3R1, ZDHHC11B, KLHL42, AGO2, SLC17A5, FTCD, MOGS, ALB, PRKAB1, LZIC, SYNRG, IRF6, TCHP, CDH1, EVI5, XRN1, SLC2A3, ELAVL1, FKBP5, NSMCE4A, PLIN5, RFFL, SLC25A47, FUCA2, PAH, TST, SLC25A10, HEATR3, ZNF511, UBE2G2, DNAJC24, SLC17A2, RBM39, EIF3G, METTL14, LGALS8, SORD, ARHGAP27, ITPA, WARS2, ITIH3, CYP3A43, MR1, TTPA, ATF7, ESYT2, PRKAR2A, C4BPA, NUS1, SEC16A, DDX60, TRAPPC11, CPT1A, RBP5, UFD1, ASL, ARL6IP1, PIK3R1, COL18A1, COIL, SURF6, PBLD, FOXO3, CYB5R3, RNASE4, ZNF808, PDCL, CLNS1A, PPME1, SCP2, MUC3A, ADH1B, LUC7L, ECHDC2, TJP2, ARHGEF40, MOGAT3, DDX21, ZNF114, ATP2B2, IL32, VPS41, HDGF, DDX18, SIRAL2, OGG1, DNAJC16, ATP5MC2, ITIH4, RBMS1, USP4, IKZF3, MSTO1, UBXN2A, PDCD6IP, NLK, SRGN, FOXN2, H2BC21, IRS1, HPR, NEU4, OSMR, HERPUD1, ADI1, FAXDC2, DENND1C, RRP36, GIPC2, SC5D, SMARCC2, KIAA0040, ATL3, RUVBL2, CENPN, HSPA5, GC, DST, SPRY2, SDS, FGG, DUSP6, ARF4, SLC16A10, STAM2, GOT1, RGPD1, DDX6, SMYD4, CD55, SLC39A1, DHTKD1, N4BP2L1, CP, GNS, CFH, STK40, ADH1A, C1RL, ASS1, TRPM7, SLC25A3, KRCC1, KLHL27, PPA1, NICN1, NR1D2, ITGB1, TIMM29, MAVS, KLHL6, SON, AOPEP, AURKAIP1, NEIL1, ABLIM1, PSMA8, JMJD7, NRBF2, DNAH1, PAM16, SEC24B, STAG3, CCNL2, HDHD3, CFHR1, SLC27A5, NOM1, WDR4, COG8, LIPG, POLR2J2, SELENOP, UCK1, TAPBP, TGOLN2, POLR2J3, SYNE4, ZKSCAN1, ABCF2, PPP1R3B, HIVEP1, DELE1, PHYH, TPT1, PAFAH1B2, PCYT2, ANKRD10, ASPH, SLC12A7, ZNF557, OR2I1, C19orf12, BAAT, ZNF814, PIGQ, CRCP, FLNB, GTPBP2, MAT1A, MTTP, C5AR2, IL1RAP, ATP5MK, EFNA1, SERPINA1, MYH9, LCP1, IMMT, TK2, DPYS, MBL2, ADAT1, ARHGEF1, PLD3, LRRC3, HUS1, MMADHC, ACTR2, AK4, MAP3K13, ACIN1, TSSK6, RHBG, SLC4A2, ARF1, CCDC125, SPON2, NBPF14, NASP, FNBP1, MGLL, ZFTRAF1, NTHL1, TENT2, A2M, DTWD2, SRP9, WASHC1, SLC20A2, TRAPPC4, FRG1, AARS1, INTS15, ESRRA, YAP1, COQ3, SHOC2, UAP1, BAG5, AK1, GGA2, RFWD3, MGAT1, RAD54L2, ACP1, SLC22A10, GTF3C3, QSOX2, SESN2, SLC23A2, BRWD1, CYB5A, RGPD2, ARRDC2, TOR1AIP2, MCC, GIGYF2, GATB, NPTN, MRTO4, EPAS1, MIGA2, TPR, PTGES3, POLR2G, CIAO1, NR3C1, F2, FCF1, DDX11, KDM4C, CALCOCO2, MRPL20, PSPH, RMDN2, RERE, ARSD, CWF19L1, HSPA4, SHMT2, WDR5B, HPN, RNF166, TICAM1, ZNF791, TMEM33, NOLC1, COX11, CEP164, EPS8L2, PIGV, SULT2A1, NMT1, RMND5B, RASGRP3, GABARAP, INO80E, UGT2B15, UTP14C, FDPS, NUP155, FMO5, ETS1, SLC25A13, GCLM, RGPD8, CD99, PCNP, BRD7, PHAX, ERMAP, NUDC, CPPED1, CCDC137, TRAPPC12, NUDT4, FN1, ZSWIM6, IL22RA1, C11orf58, ALDH5A1, PTRH2, COBLL1, ZC3H11A, TTR, TXNDC15, CCAR1, H2AZ2, SLC35B1, ANKRD11, CTBP1, APAF1, GATM, RETSAT, PCBD2, TYW1, ZKSCAN8, SLCO2B1, SPCS3, NAT9, YY1, PRKAA1, TBCEL, NCOR2, CDC26, GOLGA3, AGXT, CXXC5, ZHX2, ZDHHC20, CEP95, DHRS4, RIF1, ALDH8A1, TARDBP, SFSWAP, GPR157, RNF181, SLC4A4, CYP4A22, BDH1, FLYWCH1, SP3, SLC22A7, SERPING1, CYTH1, PNPLA2, SULT1A1, FAT4, PABPC4, PJA2, ATG12, DDX50, METTL25B, TTI2, SEC14L4, SGK2, GBP4, POLR2D, IFNLR1, C1GALT1, CHKA, PARD3, NBPF9, FBXL4, DENND2B, NEDD4L, TF, CNPY2, MYO1B, DNASE1L3, CDK10, SLC46A1, SLTM, SDHC, CDC123, USP33, ID2, PON2, NDUFB8, AKR1C3, C1orf198, SLC25A27, PEX13, MTRES1, MLXIPL, OSBPL11, SLC5A2, MOCS1, PABPC1, POLR3E, ACSM5, MYRIP, DHRS3, YJU2B, IFT43, SAMD1, ZBTB37, SOX13, INSIG1, NIPA1, SIKE1, PECR, ABHD6, CFHR3, MICAL2, CDK16, PPP2R1B, CCDC152, HADHB, SIPA1, COX18, NCMAP, CBR4, ARFGAP2, GSR, AEBP1, MPZL3, SYAP1, FKBP9, RDH5, ZNF622, PHKG2, GNG12, SPG21, ZNF787, COL5A3, SIK2, OGA, ANPEP, PHRF1, APOL1, EFR3A, ELL2, TUT4, SNX21, PSAP, VHL, ZNF669, TATDN3, PMS2, NOMO2, A1BG, SLC25A33, LASP1, KMT2C, PACRGL, TMEM263, NCOA7, CYP2E1, PLA2G4C, LARS1, MACF1, KYNU, GNPNAT1, SCART1, SRA1, PILRB, BICRAL, C5orf24, RIGI, GPC6, CDIP1, TMED4, NFE2L2, ANKLE2, ZSCAN21, ZFAND6, NOMO1, CCL16, ABCA6, PTGR3, C9, HERPUD2, MIIP, IDH1, XAF1, MASP2, C6orf62, DYRK1B, ARMC1, F5, PLIN2, FANCC, FGFR1OP2, LMAN1, PCDH17, WASF2, TPCN1, PCCB, SERPINA6, UPB1, ABCA9, MAPK1, LNP1, TOMM40L, VWA8, PLBD2, DOCK7, CTH, PRXL2A, ALDH1L1, CHMP4B, BSG, F7, GPI, MRPL19, TRAF2, CIRBP, ZNF780B, SYMPK, REV1, TFR2, HMGCS2, CISD2, MLLT6, NCDN, APOH, HSPB8, AMACR, ADGRA3, BHMT, KAT8, DBN1, BTG1, NCSTN, GNAI3, RORA, KANK1, PSD4, BAZ2A, SLC35E2B, ACTN1, CERS2, CCL28, TLDC2, BHMT2, RSRP1, ITPRIPL2, PPP6C, NAPEPLD, SAA2, SFXN5, EMC4, TRIM65, TEP1, MICA, ZNF264, GLS, HS1BP3, NUP42, ENTPD5, SYPL1, MGRN1, TMEM38A, TUT7, SPIRE2, CNST, ARPIN-AP3S2, TRIM26, DDX19A, RFC2, PCSK7, TRIM27, BPNT2, ANGPTL4, DNASE2, CAPS, NPIPA3, TSPYL1, LPA, ELL, SLC12A2, TYK2, ANKHD1, METTL2B, RAB11FIP3, ERO1A, HP1BP3, PDLIM5, WWP1, ZNF562, MOGAT2, SLC2A8, USP40, LMBR1, ING3, MTDH, SPG11, PAICS, ZNF69, PSMD12, SLC25A42, MAGI1, TARBP1, CYP4F2, TMEM192, AFM, SUDS3, RCC1L, TM7SF3, SMOC1, ABCA5, CYP4A11, SCMH1, NR2C2, LILRA6, PCSK6, DFFA, FAAP100, AGAP6, DENND5A, MTG1, MBTD1, MLLT1, PANK1, CD164, ANKRD46, TMBIM6, OAF, EIF3I, MTAP, TMEM106A, AZI2, PATJ, ZC3H12D, EHD4, TP53, ADAM19, ISOC1, ARIH2, KIF1C, YIPF4, MRPS22, SPN, LTAP1, MINK1, SERPINE1, ACTN4, SLC6A1, HCLS1, NFE2L1, CEBPZOS, TNIP1, C4BPB, FAM185A, EXPH5, EIF6, CYP4F3, FGL1, CSTF2T, ZYG11B, CHD3, UGT2B10, H6PD, NEURL4, KLF9, IFT25, SPAG9, HAL, HMG20B, PCBP1, KARS1, DHFR2, TMEM140, LRRFIP2, CUX2, TMEM41B, HSPG2, RIDA, LARP4, FOS, SHC1, POR, NPEPPS, ZFP36L1, TNPO2, PPP6R2, AIG1, PIK3CB, FCHO2, SH3PXD2A, ULK1, SLC15A4, GABARAPL1, GAA, SNAP23, CDK11A, GPR180, EPN1, LNPK, DGLUCY, PLPP1, PTGR1, SH3BP2, GLTPD2, R3HDM1, BLVRB, TAF13, ZNF33B, EXOSC6, SLC35F5, SLC35F6, ARMC9, CLEC10A, HPD, EXOC3, CPS1, PDE4DIP, ALDH6A1, FASTKD4, ABCC2, ZBTB25, LIME1, RAP2B, MLPH, VTA1, INIP, TRPV1, PIM3, ELF3, SLC25A29, TSC22D1, COL4A2, EHBP1L1, LCMT2, ALDH7A1, LYRM7, MRTFB, ACSL1, PIGM, CYP2J2, RRBP1, ALAS1, HPX, HSD3B7, SREBF2, ACADS, MAB21L4, ERLIN2, MEGF9, LYNX1, DENND6A, MED20, IQGAP1, CTR9, FST, KNL1, PBXIP1, SPRYD4, PROZ, RTN4RL1, RABGAP1, CCNI, SLC47A1, PAWR, LMF1, PCSK9, ABCC3, MINDY1, PNPLA3, SULT1E1, EIF2S3, ENO1, ERRFI1, DAP3, ASB1, ARPC1A, ADAR, SLC16A3, RANBP10, ZNF638, ARL6IP6, HYAL2, HSD17B4, FOXRED2, SNX1, NUGGC, GREM2, ZNF517, NOL9, EEF1D, SLC25A23, NADK2, FAM120B, FITM2, GFOD2, CARD10, ZC3H4, TCTA, MCM4, CCDC50, C1QTNF1, RAB4B, MYCBP2, G3BP1, ST3GAL6, ALDH2, ABCB11, PPP2R2A, MKLN1, AGTR1, SMG1, ALDOB, GSDMB, PABPN1, UQCRB, TNC, ANKRD50, ARHGAP1, DHPS, SEC31A, DESI1, RCN2, GLUD1, IRF2BP2, AFF4, PROC, ACSS3, PER3, APBA3, ZNF717, ATG14, ERAP1, CYB561A3, HSPD1, ROCK2, CENATAC, CPD, SRPRA, ACTR1A, ZER1, FASTK, NES, CDH2, GRAMD4, MAN1A1, UBE2B, RALGAPA2, CDHR2, FEM1B, PLCXD1, RORC, AKR7A2, ACSL5, CEMIP2, RAB11FIP2, MDM4, NISCH, WASHC4, MRPS5, METTL6, INPP1, CCDC71L, PURB, UBR4, ZBTB7A, ZNF608, FASN, CAPN15, CENPV, KLRD1, ZFYVE16, IQSEC1, DIPK1A, SERINC5, SELENOT, PHKB, ZFX, HNRNPD, NAP1L4, AJUBA, BABAM2, DNAJC21, USP31, RFC1, CARS2, SLC30A9, MMACHC, SPATA21, TSLIG1, PTPRF, ECE1, MASP1, NCOA4, AHR, ABCG5, CHCHD10, SLC25A46, CYP3A4, MRNIP, GPN2, MTSS1, PCK1, ORMDL3, TMT1A, HNF4A, RNF115, NUCKS1, HOGA1, CTSB, NSUN5, SHMT1, NPL, KNG1, CROT, VPS37B, PLA2G15, ABCG8, FGA, DNAJC22, AR, IL17RA, SIRT2, STK4, LSS, AKR1C2, CCNB1IP1, CNKSR3, KIFC2, TM7SF2, PMF1-BGLAP, FADS1, ACACB, CRY2, ABCC6, NBPF11, ACADVL, SP100, MMP23B, DIAPH1, GSTA2, UGGT1, BACH1, APOC3, IFT122, FBXL6, LGR4, HSD17B6, SIRAL1, UGT1A5, RING1, RAB3IL1, TAB1, RBBP9, C15orf40, ALPK2, AHCYL2, C3, SLC25A16, RRAS2, CARHSP1, SPSB3, KLC1, MYO1C, ADIPOR1, CTNNB1, KDELR2, MED9, MAGT1, ICMT, KLF6, HEXA, CMTM8, SLC35D1, HOOK3, TRIM16, EMC1, CTNND1, TAF1D, MED18, GMPPB, DMGDH, MIF4GD, MON2, DUSP5, L3MBTL2, COG1, CIC, MRI1, ALPK1, NDUFB4, LENG8, FMC1-LUC7L2, GBP3, NECAB2, YY1AP1, GTPBP4, GTF2E1, LRP5, SEPHS1, MMP25, H3-3B, NPLOC4, CSAD, CYCS, G3BP2, DICER1, NNMT, RBM5, IL6R, SWAP70, ABHD17A, ACO1, THBS3, ERG28, MGA, OPA3, C8orf82, KIAA1143, ACBD4, HGD, LRP10, RER1, ACAA1, UCKL1, PLCG2, PDXDC1, GPT2, C8orf33, CXCR5, COA7, ADCY6, MS4A6E, SFPQ, RESF1, DLST, CREB3L3, NQO2, CLTA, TIMM50, TOP2A, NDUFS1, IL15RA, NHSL1, LRP1, NPIPB5, LGALS9, POM121, SLC38A10, YBEY, ANKEF1, NBPF8, SRP54, NSMCE1, AADAC, PDIK1L, TPM2, TAF8, UBLCP1, SPPL2A, ACTG1, UBE2O, NFATC2IP, TMEM65, ANXA9, DCXR, TRA2B, CYP2C8, MFSD2A, TBC1D5, PXMP4, ZNF263, CCND1, CDS2, TIRAP, SYT12, CES1, APOC1, TMEM123, EIF3B, PRRC2B, FOSL2, PIGS, VOPP1, NEDD1, SDHA, TATDN1, FMO3, DHFR, TCF7, BRMS1L, NUP205, SLCO1B3, ANAPC16, PTBP1, KCTD12, EIF3A, HNRNPA3, QPRT, MAN1C1, FUBP3, ATG101, PRKCSH, RINL, CCT5, GGCX, SRD5A1, TCEA1, GABPB2, TRIM66, MAN1A2, F11R, KCTD14, UBXN4, HMG20A, RHPN2, C2, CPNE8, BOK, MRPS16, WDR47, PRDX6, MRPL37, OTUD7B, DUSP22, TOX4, SUPT16H, AZIN1, TFEB, HMOX2, IVD, ZNF3, ACSM2A, PLA1A, GM2A, MED24, APCS, DUSP1, RNF40, DNAJA2, LRRC40, SERPINF2, NFIC, CHDH, APOA5, RAI1, LONP2, SERPINH1, MUC20, MON1B, PI4KA, SUMF2, PSMA5, PTP4A1, ITPR2, CYP2B6, MYD88, MLEC, SLC20A1, ALDH1A1, SNX18, ADAM10, DTX3L, ARHGAP5, ARFGEF2, PHF10, SDHAF4, RNF26, UPK3BL1, NUP43, NDUFS2, IER3IP1, EPHX1, ATOSA, SLC25A18, ABHD2, MAN1B1, SLC19A3, SERPIND1, ELP2, CTSS, APPL1, ARHGDIA, QTRT2, MPC2, TMEM242, MMUT, STX3, COPE, TNFRSF1B, F12, GATC, PRR5L, SCAF11, GXYLT1, AZGP1, QKI, GPLD1, CNIH1, BORCS8-MEF2B, LPIN2, KPNB1, MPST, TM4SF4, SLC22A1, PTCD3, CPEB4, APOL6, TXLNA, PRPSAP1, VPS54, INTS11, ASPHD1, FAM20B, BPNT1, SERPINA10, TAT, VMP1, INTS1, SUN1, POFUT2, GTPBP10, AKIRIN1, XIAP, RHOBTB3, EEIG1, RUVBL1, MYO15B, HAPSTR1, ALKBH2, TBC1D8, AFMID, BMS1, CTDNEP1, ADAP2, MPV17L, DHCR24, MREG, IFI30, DEXI, RNF149, PSENEN, RABEPK, SMPD4, AKT1, NDRG2, OSBPL2, CTRL, PTPA, OSER1, POLE4, TRIM41, TGM2, GUK1, ZC3H7B, CISD3, SLC35A3, REV3L, MAOB, ZNF8, CNOT9, TMEM127, NAA20, CHERP, SPTSSA, TMED5, ORM1, PLPP5, GGNBP2, EBNA1BP2, CYP2A6, CYP20A1, RAB1A, OSGIN1, SYT7, PEX26, COMMD8, SRSF4, UGT2B11, SQSTM1, ZCCHC9, VMAC, NFIA, GRWD1, CFHR2, SEC22B, PDK1, APOB, DNAJA3, TMEM223, N4BP2L2, RAMP3, CZIB, COQ7, LDLR, MCCC1, XBP1, IRF9, DENND4C, SAR1A, ERAP2, SERBP1, ZNF776, DGKQ, GNAQ, ASGR2, MRPL30, SH3BGRL2, ACBD3, LRCH3, NR1H4, ATP5F1D, L2HGDH, DENND5B, MAPT, TUBA1A, CASP8, PRG4, MOCOS, GOLGA4, RAD51B, DAAM1, SMAD5, RNF114, EXD3, WDR6, TBCE, NMT2, ADARB1, DCAF10, CHPT1, PLD1, ITPR1, APMAP, MIGA1, FASTKD5, OSTM1, TIMM23, MXI1, THEM4, CYP2C9, FAM114A1, AFG3L2, AMBP, EEF2K, CHUK, CPNE1, ELFN1, CAPZA2, LGALS3, HDAC1, MTPAP, CNPPD1, TNS2, EIF2B2, NOP58, PRKAR1A, ACOX1, TIPE1, TAF6, LSM14A, CCNYL1, SNRPD3, POLR1A, ATP11A, DHODH, CNOT6, CYFIP1, AEN, PIEZO1, ADAM9, ALDH4A1, NLRC5, BPHL, CYP3A7, FCGR3A, FGD2, MAPKAP1, DRC2, DDX52, VPS4A, STX4, CDO1, PGAM5, ABTB1, PAXX, RGS5, ATF5, CLEC7A, NID1, LEAP2, MRFAP1L1, PPFIA1, AP4S1, NPW, IL17RC, DDI2, MSR1, PSMF1, PHETA1, LRRC57, NPIPB4, SDE2, STRN4, SUZ12, RAB3GAP2, POLD1, CCDC28A, NMNAT1, DNAJA1, COX15, SACK1H, EHHADH, RDX, APC2, PPIA, NEDD4, NDUFV3, PHACTR4, ITGA7, UBXN11, ZCCHC10, CD59, ARL4D, STX2, TP53INP1, CDHR5, ZNF844, SLC39A5, MTA2, GOT2, POFUT4, SAR1B, FRMD8, TXNRD1, AGL, ORAI2, CPM, OGFOD3, STAT2, PNPLA7, DHCR7, CLPX, DYNLL2, CTSZ, PPWD1, RNF168, CFLAR, PPP4R3A, FOXN3, SLC22A3, XPC, FYB2, CALM2, UVSSA, ATP5IF1, ANKRD24, MCOLN1, MRPL1, ZNF83, PHYKPL, UBR2, SLC33A1, SHFL, TIAL1, UNC93B1, ZNF189, LMTK2, SRSF2, AAMDC, KMT5B, WIPI2, CLPTM1L, MDM2, GNPTAB, GADD45G, NBPF1, NPIPA2, GBP7, PGPEP1, PAK2, LRRC8A, EIF2AK2, RUSC1, EIF4EBP2, SMARCAL1, SMAD2, GDF15, SURF4, MPHOSPH8, LHFPL6, RHBDD3

Column: 41467_2019_14050_MOESM5_ESM.xlsx-Sheet1-Supplemental_Data_3_ITH_signature
Caption: prediction error for survival in the TCGA-HCC dataset. We used a procedure of variance ranking**3**  Supplementary Data 3
Genes (332): HPD, CYP3A4, COL3A1, ARID5B, SNORC, HPN, SLC17A4, PTGES, SLC6A1, EIF5A2, APOA4, ABCC6, RDH11, UGT1A4, BHMT2, SCP2, HSD17B4, CES4A, GREM1, ACOT12, SEL1L3, ABCB11, SERINC2, AK4, ABL2, XDH, NR1H4, ATP10A, PAGE1, TINAG, CD44, FAM169A, SMOC1, MTHFD2, MEP1A, SLC46A3, H1-2, OASL, FDCSP, CLDN4, ONECUT2, EGR3, EGR2, MYRIP, ESRP2, RTP3, LRRK1, PPP2R1B, SLC27A5, DHCR24, ABR, SDC1, ALAD, ARHGEF26, DPYS, BACE2, PALLD, PEX11A, TMT1A, MYO1B, IHH, HMGCS2, TPM4, NEDD4L, TM7SF2, EDNRA, GFM2, FLNA, CYP7A1, NCF2, NCMAP, SLC10A1, G6PC1, SAR1B, THBS1, TPSG1, CA2, KDM8, ZYG11B, ABCG5, PLAGL1, SFMBT2, SLC25A20, MLIP, CYP2J2, DIO1, ERBB2, FBXO7, CYP2B6, COL6A3, ARG1, SLC17A2, TM4SF4, CCR4, PDE4A, GDF7, SLC51B, ABHD6, ALDH8A1, BHLHE41, TCIRG1, AADAC, SPP1, ARPC1B, VIM, MANEAL, TM4SF5, BOK, CHST11, TAT, POR, CRYM, SYK, SLC22A31, CYP1B1, FABP1, REEP5, LRRC8C, FST, SLC22A7, DPP4, FNDC1, GLT1D1, MAOB, TUBB6, KNDC1, ZBTB16, ACSF2, ADA2, ZNF385B, WIPF3, NPNT, MAGT1, TRPV2, UPP2, LHFPL2, FSTL3, USH1C, STRA6, SRD5A2, PKP2, COL16A1, SERPINC1, ITM2C, DECR1, EGF, HTRA3, SLC27A2, ABCA6, FLRT3, SFXN5, RENBP, PLEKHG2, PHAF1, PKM, HAO1, SEMA3C, HOPX, EGLN3, SLC51A, ERICH5, PAPLN, H2AC6, IFIT2, CHPT1, FBXO17, PTP4A1, CTSK, CILP, HIGD1A, AKR1C8, VTN, SERPINA10, GNAO1, SLC7A9, BDH1, ACOX1, NHERF1, TOM1L1, GPD1, GAS7, NPTXR, P2RX1, DGCR6L, GJB1, AP1M2, PADI3, SLC39A5, GLYAT, WNT2, SLC22A9, ANTXR1, COL8A2, CLDN15, CADM1, ELFN1, PDLIM7, MYORG, TMPRSS2, IFI16, KCTD12, SERPINA11, OAF, PUS3, DPYSL3, GAL3ST1, TSPAN6, GPC3, PEBP1, INHBC, RDH16, ERBB3, CYB5A, GFPT2, PDK2, PXDN, SLC2A2, ANO1, MICAL3, CAPN5, TIMP2, BSN, SELENOM, LRRC15, RAB31, SLC25A42, LEAP2, CYP4A22, CCN4, GREB1L, ADAMTS2, PPM1L, VDR, SC5D, CYBB, TTR, ISLR2, FUT8, SLC25A47, EMC3, NUDT12, TST, ACBD4, AKR1B1, AMFR, SLC15A1, RAPGEF4, KLHDC7A, SPTA1, NIBAN1, CYP4F3, PECR, FRRS1, GLDC, GDA, IRAK3, KIF26B, MAOA, SYT7, GPRC5A, SLC41A2, NDFIP1, ORAI2, MCCC2, SORBS2, PLK3, IGSF23, TM4SF20, ALOX5, VASH1, CYP3A43, SIGLEC15, PFKFB1, ANGPTL4, RHPN2, MMP19, NXPE3, LXN, AKR1D1, F9, CA5A, CYP2D6, SPHK1, FBP1, CLEC7A, SERPINA6, EVA1A, OTC, CYP2D7, GAREM2, KNG1, CCL16, SERPIND1, GYS2, ELOVL2, MRC2, NR1I3, APOB, CD1E, PLIN2, FAM162A, MEGF9, AKR1C4, PLPPR1, UPB1, CDH1, MFAP3L, BAAT, CRYAA, PLEKHA2, TNFSF13B, LGR6, SCN9A, CYP8B1, COL11A1, ADCY1, PTK7, MXRA5, MPST, CYP2A6, GPR137B, ENHO, GLYATL1, MOGAT2, LOX, PROC, SLC6A6, UNC5B, HPGD, CYP4V2, JCHAIN, SYT9
